Paper: PMC9646859
Gene lists read by software from the paper's tables and supplementary files (Rummagene). Names were converted to human gene symbols, whatever the organism studied; row order is not kept.

Column: Table_2.xls-Supplementary_Table_2-ID
Caption: ( Figure 3A ). The risk score of the constructed prognostic risk model=(ADH5×-0.795)+(DCN×-0.470)+(G6PD×-1.020)+(PGAM1×1.114)+(ZNF292×1.157)+(CDK1×0.812)+(PFKFB2×2.043)+(FAM162A×1.456)+(GNPDA2×-1.047)+(SDC3×-0.748)+(INSR×1.278)+(GLCE×0.671)+(HS2ST1×-1.841). See **Supplementary Table 2**  Multivariate Cox regression analysis  Click here for additional data file
Genes (29): NUP210, DCN, PPP2R1B, INSR, STC2, P4HA1, HS2ST1, ACSS2, ZNF292, PKLR, ENTPD5, G6PD, PGAM1, LHPP, GLCE, EGFR, ADH5, FAM162A, SDC3, SAP30, ME1, CHST4, CDK1, TIGAR, GNPDA2, COG2, PFKFB2, MXI1, AK3

Column: fendo-13-1047433.nxml--Gene
Caption: GLC, HS2ST1 through multivariate Cox regression analysis to construct the prognosis risk model ( **Table 2**)  Characteristics of genes in the prognostic modelADH5DCNG6PDPGAM1ZNF292CDK1PFKFB2FAM162AGNPDA2SDC3INSRGLCEHS2ST1
Genes (13): GNPDA2, CDK1, ZNF292, SDC3, HS2ST1, G6PD, FAM162A, PFKFB2, INSR, ADH5, DCN, GLCE, PGAM1
